Source: Rummagene, which extracts columns of genes from supplementary tables. Genes are given as human symbols even where the study used another organism, and not in the table's order.

Genes (12): AKT1, CCL2, CXCL8, IGF1, IL10, IL1B, IL6, MMP9, SERPINE1, STAT3, TLR4, TNF
Column: BMRI2022-2798217.nxml--Name
Caption: the targets. Five bioactive molecules were screened based on their energy, as shown in **Table 5**  Molecular docking scoreSTAT3MOL009760AKT1MMP9MOL000098SERPINE1MOL004941MOL009646IGF1

Genes (12): CFD, ESR1, F2, IL18, ILK, MIF, MPO, NR3C1, PRSS1, RELA, TGFB1, TTR
Column: BMRI2022-2798217.nxml--Name_1
Caption: the targets. Five bioactive molecules were screened based on their energy, as shown in **Table 5**  Molecular docking scoreSTAT3MOL009760AKT1MMP9MOL000098SERPINE1MOL004941MOL009646IGF1

Genes (5): AKT1, IGF1, MMP9, SERPINE1, STAT3
Column: BMRI2022-2798217.nxml--Gene
Caption: the targets. Five bioactive molecules were screened based on their energy, as shown in **Table 5**  Molecular docking scoreSTAT3MOL009760AKT1MMP9MOL000098SERPINE1MOL004941MOL009646IGF1

Genes (16): AR, CASP3, CCND1, CDH1, ESR1, EZH2, GRPEL1, IL10, IL18, IL24, MTOR, NOS2, RELA, TGFB1, TWIST1, YAP1
Column: 2798217.f1.docx-0-targets
Caption: Table 1: references of Huaier's targets. Table 2: targets of Huaier, GQZ-HJ, HQH, and HSPN  Click here for additional data file

Genes (69): ACKR1, AKT1, AR, BAD, BMI1, CASP3, CASP9, CCL2, CCNB1, CCND1, CCND3, CCNE1, CDH1, CDK9, CDKN2A, CEACAM1, CLEC2B, CSNK2B, CXCL1, CXCL8, ESR1, EZH2, F3, GRPEL1, HDAC3, HIF1A, ID1, IFNGR1, IL10, IL18, IL1B, IL24, IL6, IMP3, JAK2, KLK12, LIPH, MAPK1, MCM2, MCM3, MCM4, MCM5, MCM6, MCM7, MMP2, MMP3, MMP9, MPP4, MTDH, MTOR, NEK2, NOS2, PNMT, PTGS2, QARS1, RELA, SLC2A1, SRM, ST8SIA1, STAT3, TCP11L2, TGFB1, TLR4, TNF, TP53, TWIST1, UBE2D4, VEGFA, YAP1
Column: 2798217.f1.docx-1-Huaier
Caption: Table 1: references of Huaier's targets. Table 2: targets of Huaier, GQZ-HJ, HQH, and HSPN  Click here for additional data file

Genes (442): ABCB1, ABCC1, ABCD2, ABCG2, ABL1, ACHE, ACP1, ADA, ADH1C, ADK, ADORA1, ADORA2A, ADORA2B, ADORA3, ADRA1D, ADRA2A, ADRA2B, ADRA2C, ADRB2, AKR1A1, AKR1B1, AKR1B10, AKR1C1, AKR1C2, AKR1C3, AKR1C4, AKT1, ALDH2, ALK, ALOX12, ALOX15, ALOX5, ALOX5AP, AMY1A, AMY2A, ANXA5, APP, AR, ATIC, ATP12A, AURKA, AURKB, AVPR1A, AVPR2, AXL, BACE1, BCHE, BCL2L1, BIRC7, BMP2, BRAF, BTK, CA1, CA12, CA13, CA14, CA2, CA3, CA4, CA5A, CA5B, CA6, CA7, CA9, CACNA2D1, CACNA2D2, CALCRL, CAMK2B, CASP3, CASP7, CASR, CBR1, CCNA2, CCNB3, CCR1, CDC25A, CDC25B, CDC7, CDK1, CDK2, CDK5R1, CDK6, CDK8, CDK9, CES1, CES2, CFD, CFTR, CHEK1, CHIA, CHIT1, CHRM1, CHRM2, CHRM3, CHRM4, CHRM5, CHRNA3, CHRNA7, CHRNB3, CLK1, CNR1, CNR2, CRABP2, CRHR1, CSNK2A1, CTRC, CXCR1, CYP17A1, CYP19A1, CYP1B1, CYP24A1, CYP2C19, CYP2C9, CYP3A4, CYP51A1, DAPK1, DGAT1, DHCR7, DNM1, DNMT1, DPEP1, DPP4, DPP8, DPP9, DRD2, DRD3, DRD4, DYRK1B, EDNRA, EGFR, EPAS1, EPHA2, EPHB4, EPHX1, EPHX2, ERBB4, ESR1, ESR2, ESRRA, ESRRB, F10, F2, F2R, FAAH, FABP1, FABP3, FABP4, FABP5, FABP6, FABP7, FASN, FDFT1, FECH, FFAR1, FGFR1, FLT3, FNTA, FOLH1, FUCA1, FUT4, FUT7, G6PD, GAA, GLO1, GLRA1, GM2A, GNPDA1, GPR35, GRIA2, GRIN2A, GRK6, GRM2, GRM5, GSK3A, GSK3B, GSTA1, GSTP1, GUSB, HCRTR1, HCRTR2, HDAC8, HIF1A, HMGCR, HNF4G, HNMT, HPGDS, HPN, HRAS, HRH1, HRH3, HRH4, HSD11B1, HSD11B2, HSD17B1, HSD17B14, HSD17B2, HSP90AB1, HTR1A, HTR1D, HTR1F, HTR2A, HTR2B, HTR2C, HTR6, IDH1, IGF1, IGF1R, IGFBP3, IKBKB, IL2, IL6ST, ILK, INCENP, INSR, ITK, JAK2, JAK3, KCNA3, KCNH2, KDM4E, KDR, KIT, KLK1, KLK2, LCK, LCN2, LGALS3, LGALS4, LGALS8, LGALS9, LSS, MAG, MAOA, MAOB, MAP3K9, MAPK10, MAPK14, MAPK3, MAPK8, MAPK9, MAPKAPK2, MAPT, MCL1, MDM2, MDM4, MERTK, MET, METAP1, METAP2, MGAM, MGLL, MIF, MMP1, MMP12, MMP13, MMP14, MMP2, MMP3, MMP7, MMP8, MMP9, MPO, MTAP, MTNR1A, MTNR1B, MTOR, MYLK, NEK2, NEK6, NOS2, NOX4, NPC1L1, NPY1R, NPY5R, NQO1, NR1H2, NR1H3, NR1H4, NR1I2, NR1I3, NR3C1, NR3C2, NTRK1, NTRK2, NUAK1, OGA, OPRD1, OPRK1, OPRL1, OPRM1, OXTR, P2RX3, PABPC1, PARP1, PCSK7, PCTP, PDE10A, PDE1A, PDE1C, PDE2A, PDE4B, PDE4D, PDE5A, PDE9A, PDGFRB, PDK2, PFKFB3, PGD, PGF, PGGT1B, PGR, PIK3CA, PIK3CB, PIK3CD, PIK3CG, PIK3R1, PIM1, PKN1, PLA2G10, PLA2G1B, PLA2G2A, PLA2G5, PLAT, PLAU, PLD1, PLD2, PLK1, PNMT, POLA1, POLB, PON1, PORCN, PPARA, PPARD, PPARG, PPP1CC, PPP5C, PREP, PRKACA, PRKCA, PRKCB, PRKCD, PRKCE, PRKCG, PRKCH, PRKCQ, PRMT1, PRMT6, PRMT8, PROCR, PRSS1, PSAP, PSEN2, PTGER1, PTGER2, PTGES, PTGIR, PTGS1, PTGS2, PTK2, PTK2B, PTK6, PTPN11, PTPN2, PTPN6, PTPRF, PTPRS, PYGL, RARA, RARB, RARG, RASGRP3, REN, ROCK1, ROCK2, RORA, RORC, RXRA, RXRB, S1PR1, S1PR3, SAE1, SCD, SEC14L2, SERPINA6, SERPINE1, SHBG, SHH, SI, SIGMAR1, SLC29A1, SLC5A1, SLC5A2, SLC5A4, SLC6A2, SLC6A3, SLC6A4, SLC6A9, SMO, SNCA, SOAT1, SOAT2, SOD2, SQLE, SRC, SREBF2, ST3GAL3, STAT1, STAT3, STS, SULT2A1, SULT2B1, SYK, TACR1, TAS2R31, TBXAS1, TDP1, TEK, TERT, TGFB2, THRB, TKT, TLR9, TNKS, TNKS2, TNNC1, TOP1, TOP2A, TRAPPC3, TRPV3, TTK, TTPA, TTR, TYMP, TYR, TYRO3, UGT2B7, VDR, WEE1, XDH, XIAP, ZAP70
Column: 2798217.f1.docx-1-GQZ-HJ
Caption: Table 1: references of Huaier's targets. Table 2: targets of Huaier, GQZ-HJ, HQH, and HSPN  Click here for additional data file

Genes (496): ABCB1, ABCC1, ABCD2, ABCG2, ABL1, ACHE, ACKR1, ACP1, ADA, ADH1C, ADK, ADORA1, ADORA2A, ADORA2B, ADORA3, ADRA1D, ADRA2A, ADRA2B, ADRA2C, ADRB2, AKR1A1, AKR1B1, AKR1B10, AKR1C1, AKR1C2, AKR1C3, AKR1C4, AKT1, ALDH2, ALK, ALOX12, ALOX15, ALOX5, ALOX5AP, AMY1A, AMY2A, ANXA5, APP, AR, ATIC, ATP12A, AURKA, AURKB, AVPR1A, AVPR2, AXL, BACE1, BAD, BCHE, BCL2L1, BIRC7, BMI1, BMP2, BRAF, BTK, CA1, CA12, CA13, CA14, CA2, CA3, CA4, CA5A, CA5B, CA6, CA7, CA9, CACNA2D1, CACNA2D2, CALCRL, CAMK2B, CASP3, CASP7, CASP9, CASR, CBR1, CCL2, CCNA2, CCNB1, CCNB3, CCND1, CCND3, CCNE1, CCR1, CDC25A, CDC25B, CDC7, CDH1, CDK1, CDK2, CDK5R1, CDK6, CDK8, CDK9, CDKN2A, CEACAM1, CES1, CES2, CFD, CFTR, CHEK1, CHIA, CHIT1, CHRM1, CHRM2, CHRM3, CHRM4, CHRM5, CHRNA3, CHRNA7, CHRNB3, CLEC2B, CLK1, CNR1, CNR2, CRABP2, CRHR1, CSNK2A1, CSNK2B, CTRC, CXCL1, CXCL8, CXCR1, CYP17A1, CYP19A1, CYP1B1, CYP24A1, CYP2C19, CYP2C9, CYP3A4, CYP51A1, DAPK1, DGAT1, DHCR7, DNM1, DNMT1, DPEP1, DPP4, DPP8, DPP9, DRD2, DRD3, DRD4, DYRK1B, EDNRA, EEF2K, EGFR, EPAS1, EPHA2, EPHB4, EPHX1, EPHX2, ERBB4, ESR1, ESR2, ESRRA, ESRRB, EZH2, F10, F2, F2R, F3, FAAH, FABP1, FABP3, FABP4, FABP5, FABP6, FABP7, FASN, FDFT1, FECH, FFAR1, FGFR1, FLT3, FNTA, FOLH1, FUCA1, FUT4, FUT7, G6PD, GAA, GLO1, GLRA1, GM2A, GNPDA1, GPR35, GRIA2, GRIN2A, GRK6, GRM2, GRM5, GRPEL1, GSK3A, GSK3B, GSTA1, GSTP1, GUSB, HCRTR1, HCRTR2, HDAC3, HDAC8, HIF1A, HMGCR, HNF4G, HNMT, HPGDS, HPN, HRAS, HRH1, HRH3, HRH4, HSD11B1, HSD11B2, HSD17B1, HSD17B14, HSD17B2, HSP90AB1, HTR1A, HTR1D, HTR1F, HTR2A, HTR2B, HTR2C, HTR6, ID1, IDH1, IFNGR1, IGF1, IGF1R, IGFBP3, IKBKB, IL10, IL18, IL1B, IL2, IL24, IL6, IL6ST, ILK, IMP3, INCENP, INSR, ITK, JAK2, JAK3, KCNA3, KCNH2, KDM4E, KDR, KIT, KLK1, KLK12, KLK2, LCK, LCN2, LGALS3, LGALS4, LGALS8, LGALS9, LIPH, LSS, MAG, MAOA, MAOB, MAP3K9, MAPK1, MAPK10, MAPK14, MAPK3, MAPK8, MAPK9, MAPKAPK2, MAPT, MCL1, MCM2, MCM3, MCM4, MCM5, MCM6, MCM7, MDM2, MDM4, MERTK, MET, METAP1, METAP2, MGAM, MGLL, MIF, MMP1, MMP12, MMP13, MMP14, MMP2, MMP3, MMP7, MMP8, MMP9, MPO, MPP4, MTAP, MTDH, MTNR1A, MTNR1B, MTOR, MYLK, NEK2, NEK6, NOS2, NOX4, NPC1L1, NPY1R, NPY5R, NQO1, NR1H2, NR1H3, NR1H4, NR1I2, NR1I3, NR3C1, NR3C2, NTRK1, NTRK2, NUAK1, OGA, OPRD1, OPRK1, OPRL1, OPRM1, OXTR, P2RX3, PABPC1, PARP1, PCSK7, PCTP, PDE10A, PDE1A, PDE1C, PDE2A, PDE4B, PDE4D, PDE5A, PDE9A, PDGFRB, PDK2, PFKFB3, PGD, PGF, PGGT1B, PGR, PIK3CA, PIK3CB, PIK3CD, PIK3CG, PIK3R1, PIM1, PKN1, PLA2G10, PLA2G1B, PLA2G2A, PLA2G5, PLAT, PLAU, PLD1, PLD2, PLK1, PNMT, POLA1, POLB, PON1, PORCN, PPARA, PPARD, PPARG, PPP1CC, PPP5C, PREP, PRKACA, PRKCA, PRKCB, PRKCD, PRKCE, PRKCG, PRKCH, PRKCQ, PRMT1, PRMT6, PRMT8, PROCR, PRSS1, PSAP, PSEN2, PTGER1, PTGER2, PTGES, PTGIR, PTGS1, PTGS2, PTK2, PTK2B, PTK6, PTPN11, PTPN2, PTPN6, PTPRF, PTPRS, PYGL, QARS1, RARA, RARB, RARG, RASGRP3, RELA, REN, ROCK1, ROCK2, RORA, RORC, RXRA, RXRB, S1PR1, S1PR3, SAE1, SCD, SEC14L2, SERPINA6, SERPINE1, SHBG, SHH, SI, SIGMAR1, SLC29A1, SLC2A1, SLC5A1, SLC5A2, SLC5A4, SLC6A2, SLC6A3, SLC6A4, SLC6A9, SMO, SNCA, SOAT1, SOAT2, SOD2, SQLE, SRC, SREBF2, SRM, ST3GAL3, ST8SIA1, STAT1, STAT3, STS, SULT2A1, SULT2B1, SYK, TACR1, TAS2R31, TBXAS1, TCP11L2, TDP1, TEK, TERT, TGFB1, TGFB2, THRB, TKT, TLR4, TLR9, TNF, TNKS, TNKS2, TNNC1, TOP1, TOP2A, TP53, TRAPPC3, TRPV3, TTK, TTPA, TTR, TWIST1, TYMP, TYR, TYRO3, UBE2D4, UGT2B7, VDR, VEGFA, WEE1, XDH, XIAP, YAP1, ZAP70
Column: 2798217.f1.docx-1-HQH
Caption: Table 1: references of Huaier's targets. Table 2: targets of Huaier, GQZ-HJ, HQH, and HSPN  Click here for additional data file

Genes (148): ACADVL, ACE, ACP5, ADAMTS13, AGT, AGTR1, AKT1, ALB, APOA1, BAK1, BAX, C1D, C1GALT1, C1GALT1C1, C2, C3, C4A, C4B, C5, C5AR1, C6, CCL11, CCL17, CCL2, CCL5, CCR5, CD109, CD151, CD40, CD40LG, CD72, CD79A, CD80, CFB, CFD, CFH, CFHR2, COL4A3, COL4A4, COL4A5, CRP, CX3CL1, CXCL16, CXCL8, CXCR3, CYP21A2, EDN1, ESR1, ETS1, F2, F5, FAN1, FCAR, FCGR2A, FCGR2C, FKBP4, FOXC2, GAS6, GLB1, HADHA, HAVCR1, HLA-A, HLA-B, HMGB1, HMOX1, ICAM1, ICOSLG, IFIH1, IFNG, IGF1, IL10, IL17A, IL17F, IL18, IL1A, IL1B, IL1R1, IL1RAPL2, IL1RN, IL4, IL5, IL6, ILK, INF2, INVS, ITGB3, LRBA, LRP2, LRPAP1, LTC4S, MAF, MAPKAPK2, MASP1, MBL2, MEFV, MEST, MIF, MMP9, MPO, MRPL3, MT-ATP8, MTHFR, MUC20, MYH9, NOS3, NPHS2, NR3C1, PAX2, PHYH, PROC, PROS1, PRSS1, PRTN3, PTPN22, PTPRC, RELA, RET, RNASE3, SCGB1A1, SELE, SELL, SELP, SERPINA1, SERPINA3, SERPINB7, SERPINE1, SIPA1, SLC2A9, SOD1, STAT3, TFR2, TFRC, TGFB1, THBD, TINAG, TINAGL1, TLR2, TLR4, TNF, TNFRSF13B, TNFRSF4, TNFSF4, TREX1, TTR, VCAM1, VEGFA, VWF, WAS
Column: 2798217.f1.docx-1-HSPN
Caption: Table 1: references of Huaier's targets. Table 2: targets of Huaier, GQZ-HJ, HQH, and HSPN  Click here for additional data file

Paper: PMC9652090
